Source: Rummagene, which extracts columns of genes from supplementary tables. Genes are given as human symbols even where the study used another organism, and not in the table's order.

Genes (317): AACS, AAMP, AATF, ABCD3, ABCE1, ABCF1, ABCF2, ABCF3, ABHD6, ADGRG2, ADRA1B, ADRA2C, AKAP5, AKAP8, ANAPC7, APEX2, AQR, ARHGEF1, ARHGEF26, ARIH2, ARMC7, ASB6, ATAD3B, B3GALT6, BAG1, BEND3, BICD2, BOP1, BRF1, BYSL, BZW1, C2CD2L, CAMKK2, CAPN15, CARD9, CCDC137, CCDC138, CCDC47, CCDC86, CCN4, CCT3, CD160, CDK5RAP1, CDYL2, CEACAM19, CENPN, CENPT, CEP164, CHCHD7, CHD5, CHORDC1, CHST10, CHUK, CIAPIN1, CLEC16A, CLK1, CMTM4, COLGALT2, COX10, CRCP, CSKMT, CSTF2, CTU2, CUEDC1, DBF4, DCTN5, DCTPP1, DDX10, DDX19A, DDX56, DHX33, DHX34, DHX37, DHX57, DHX9, DIMT1, DLX5, DNAJA3, DNAJC11, DNAJC3, DPH7, DPY19L3, DUS3L, DUSP1, E2F3, EEF2KMT, EIF2B4, EIF3J, EIF4A3, EIF4ENIF1, EME2, ENTR1, ERVK3-1, ESF1, ESRRA, EXOSC10, EXOSC2, EXOSC3, FADS2, FBXL6, FBXO10, FGFR1, FTSJ3, FUT4, FXN, GAS7, GEMIN5, GFM1, GNL3, GNL3L, GPATCH4, GSPT1, HAGHL, HEATR1, HEATR3, HECTD3, HGH1, HNRNPH1, HPDL, HS3ST3B1, HSF1, HSPD1, IDH3A, IDH3B, IL36R, IL6ST, IMP4, INPP1, IPO11, IPO13, IPO7, IRX5, ISCA1, ISG20L2, ITPK1, KANSL2, KAZN, KCNIP3, KLF6, KLHL21, KLHL29, KLHL42, LARGE1, LETM1, LSG1, MCMBP, METTL13, MFSD12, MOB3B, MRPL35, MRPL36, MRPS22, MRTFA, MT1E, MTFMT, MTG2, MYBBP1A, NAA10, NAA25, NANS, NBPF20, NCAPH2, NCOA5, NCR3LG1, NDUFAF4, NDUFV3, NFKBIA, NIFK, NIP7, NKRF, NOC2L, NOC3L, NOC4L, NOL11, NOLC1, NOM1, NOP14, NOP16, NOP58, NOPCHAP1, NQO2, NSUN5, NUCLEOLIN, NUDT16L1, NUP188, NUP35, NUP50, OSBPL9, PA2G4, PALB2, PDCD11, PDCD2, PDE12, PDS5A, PGAM5, PGP, PLCB2, PNO1, POLR1A, POLR1B, POLR2D, POLRMT, PPARGC1B, PPAT, PPM1G, PPP1CC, PPP5C, PRDX6, PRICKLE2, PRICKLE3, PRKAR2A, PRP4K, PRPF4, PSME3, PSPC1, PTGER2, PTPN3, PUS1, PUS7, QRSL1, QTRT2, RAB11FIP3, RABIF, RDX, RILPL1, RIOK1, RIPOR1, RITA1, RPF2, RPL7L1, RPP40, RPTOR, RRP12, RRP1B, RRP8, RRP9, SAMD1, SCO1, SCRIB, SDAD1, SF3A3, SH3RF3, SHQ1, SLC25A20, SLC27A4, SLC61A1, SLCO4A1, SMC6, SMN2, SMPD4, SNRNP40, SNRPD3, SPATA33, SRFBP1, SRRT, STUB1, SYT15, SYT7, TATDN2, TBCCD1, TBX2, TELO2, TEX10, TIMM44, TMEM150A, TMEM164, TMEM185B, TMEM259, TMEM41A, TMEM70, TNS1, TOMM40L, TRABD2B, TRIM28, TRMT1, TRMT9B, TRMU, TRNT1, TSR1, TTL, TXLNA, TYW3, UBAP2, UBE2L3, UBL4A, UBQLN4, UFD1, URB1, USP45, UTP15, UTP20, UTP6, WDR3, WDR43, WDR5, WDR74, WNT11, XPO4, XPO5, ZCCHC17, ZFP30, ZFP69, ZHX1, ZNF101, ZNF124, ZNF195, ZNF324B, ZNF416, ZNF468, ZNF473, ZNF549, ZNF561, ZNF649, ZNF675, ZNF74, ZNF850, ZPR1
Column: 13059_2022_2662_MOESM2_ESM.xlsx-Table_S1-Unnamed_13

Genes (394): AAK1, ABHD12, ABRACL, ACOT11, ACOT9, ACP5, ACTG2, ACTN1, ACTR1A, ACTR2, ACTR3, ADORA2B, ADPRH, ADPRS, AKIP1, ALCAM, ANO3, ANO7, AP1B1, AP2M1, ARFRP1, ARHGAP10, ARHGAP24, ARSJ, ASAH2, ASAH2B, ASF1B, ASS1, ATL1, ATOX1, ATP2C1, ATP5F1B, ATP5MK, AUNIP, B3GALNT1, BAIAP2L2, BANF1, BANP, BUD23, CA13, CALR, CAPN2, CARS2, CAVIN1, CC2D1B, CCN3, CD109, CD300C, CD44, CDC123, CDC16, CDC42, CDC45, CDC6, CDCA5, CDCA7L, CDH18, CDT1, CHCHD2, CHMP1B, CHMP2B, CHRNA9, CLIC1, CLIC3, CLOCK, CLPP, CLTB, CNGB1, COA8, COL16A1, COMMD1, COPE, COPS6, COX7B, CPD, CPPED1, CRACR2A, CREB3L1, CRLF3, CROT, CRPPA, CRYAB, CTNNBL1, CYB5B, CYRIB, DBN1, DCTN1, DDAH1, DDIAS, DDX49, DGKG, DIO2, DNAJB6, DNAJC5, DNAJC7, DRAP1, DYNLT1, E2F1, EDEM1, EGF, EIF4H, EIF5A, EIF5AL1, EIPR1, ELOC, ELOVL1, EMD, ERCC2, ERCC6L, ESCO2, EXO1, EXOSC9, FAIM, FAM111B, FAM177A1, FCHSD2, FGF14, FGFRL1, FLNB, FUCA1, GADD45GIP1, GAL, GALE, GALNT18, GANC, GFM2, GIPC1, GLOD4, GMIP, GOT2, GPAT2, GPER1, GPR156, GPR17, GRPEL2, GSTP1, GTF3C6, HDGF, HK1, HMBS, HNRNPD, HOMER1, HPS5, HRAS, HRH1, HSD17B10, HSPBP1, HTR2A, IDH3G, IFT25, IGFL2, IL7R, IMPA1, INSC, IQGAP1, ITGA10, ITGA5, ITIH3, JOSD2, JPT1, JPT2, KAZALD1, KCNMA1, KCNQ5, KCTD15, KDM3A, KIF1C, KIF5B, KLF8, KLHL35, KPNB1, KRAS, KRT7, KRT81, KTN1, LDHA, LGI3, LMNA, LMO2, LSM12, LY6K, MAP4K3, MAPK1, MCM10, MCM5, MDH2, MED8, MET, MFN2, MGAM, MGLL, MICA, MICOS13, MID1, MINDY2, MLH1, MMP12, MOB3A, MROH9, MRPL37, MSH2, MSN, MSRB3, MTCH2, MTHFD2, MTUS2, MUS81, MXRA7, MYH9, MYL12B, MYO1E, MYOM3, MYPN, NAPA, NCKAP1L, NCLN, NDUFB7, NECAP2, NEDD4, NELFCD, NES, NFASC, NFYC, NPRL3, NPTN, NSG1, NT5C, NT5DC2, NTNG1, NUP205, NUTF2, ORC2, ORC6, OSTF1, OXCT1, OXSR1, P2RX5, PACSIN2, PAFAH1B1, PALLD, PATL1, PCBP4, PCDH7, PDAP1, PDCD1LG2, PDCL3, PDIA6, PDLIM5, PFKP, PHB1, PIEZO1, PITRM1, PKMYT1, PLA2G4A, PLCB4, PLD5, PLEK2, PLEKHA2, PLK4, POFUT1, POFUT4, POLQ, PPCDC, PPHLN1, PPIL1, PPME1, PPP1CA, PPP1R12A, PPP2R2C, PRKAG2, PRPSAP2, PRRX2, PRSS23, PSMB2, PSMB3, PSMD12, PTGES, PTGES2, PTGS1, PTMS, PVR, QSOX2, RAB33A, RAB5C, RABEP2, RABL3, RAC1, RAD51, RAD54L, RAP1B, RASSF1, RBMX, RCAN3, RCN1, RELN, RIF1, RPN1, RRM2, RSU1, RTF2, S100A16, SANBR, SCAMP2, SCFD2, SCG2, SELENOM, SERINC2, SGMS2, SH3BP5L, SH3TC2, SLAMF8, SLC22A4, SLC25A15, SLC2A6, SLC38A2, SLC38A7, SLC39A6, SLC45A3, SLC49A3, SLC7A5, SMARCC1, SNRNP25, SNX12, SOCS2, SPDL1, SPINT1, SPTB, SRBD1, SSBP1, STEAP1B, STOML1, STT3A, STX12, STX3, SUMO3, SUPT20H, TCIRG1, TEAD1, TEDC1, TEX261, TGFB1I1, TGFB3, THSD4, TK1, TMED3, TMED9, TMEFF2, TMEM117, TMEM158, TMEM160, TNFRSF10A, TNFRSF10D, TNIK, TNS4, TRA2A, TRA2B, TRAPPC2L, TRIM14, TRIM29, TRIM46, TRIOBP, TRNAU1AP, TSEN15, TTC1, TTLL7, TUBA1B, TUBGCP2, TXNDC17, UBE2T, UBE2Z, UCHL3, UGP2, UHRF1, UNC5B, UPK1B, UQCR11, VDAC1, VDAC2, WDR1, WDR47, WDR76, XPO6, XRCC6, YWHAB, ZDHHC16, ZNF215, ZNF367, ZNF385D, ZNF41, ZNF439, ZNF544, ZNF600, ZNF823, ZNF93
Column: 13059_2022_2662_MOESM2_ESM.xlsx-Table_S1-Unnamed_14

Genes (116): ABCB10, ABCC10, ACOT1, ADAM23, ADISSP, AGPAT5, AJM1, ALDH16A1, ANP32A, ANXA6, AREG, ASL, BRCA1, BRCC3, C11orf87, CAV1, CCDC150, CCDC68, CDC7, CENPU, CHAF1A, CISD3, CITED2, CMKLR2, CMTM7, CNPPD1, CPNE7, CXorf38, DDIT4, DEPTOR, DOK3, DROSHA, DUS2, EHHADH, ELN, ENTPD6, ERGIC1, ERLIN1, EXOSC8, FANCA, FLOT1, FPR1, FTO, GAB3, GART, GAS1, GAS2L2, GJA3, GLRX, GYS1, HIRIP3, HNRNPA2B1, IARS1, IGF1R, IMPA2, INTS13, ITGA6, JOSD1, LARS1, LYVE1, MAMDC4, MAPKAP1, MCAM, MCM4, MCM6, MPP1, MRM1, MTHFD1, NAA80, NARS1, NCKIPSD, NDC1, NEFM, NGLY1, NHP2, NIM1K, NUDCD3, NUP43, PLCE1, POLA1, PRELP, PROSER2, QNG1, QPCTL, RGS2, RIMS2, RNF14, ROS1, S1PR1, SARS1, SEC22C, SEPTIN11, SIAH2, SLC19A1, SLC50A1, SLC9B2, SMAP2, SORBS1, SORBS2, SORD, ST6GALNAC5, STIL, STK38, SUSD6, TACC3, TCEAL4, TDP1, TENT5B, TIMCC, TIMELESS, TMEM43, TOR1B, UBC, WDR25, ZDHHC6, ZFX
Column: 13059_2022_2662_MOESM2_ESM.xlsx-Table_S1-Unnamed_15

Genes (193): ABCA9, ABHD17C, ACKR4, ADAM12, ADAMTSL1, ADGRB2, AFAP1, AIG1, ANK3, ANKRD13A, ARHGAP17, ATG13, ATP13A3, ATP6V0E2, B9D1, BBS9, BCL7A, BEX4, BMPER, BNC1, BRSK1, C3, CA5B, CACNB4, CAP2, CCDC149, CD200, CDCP1, CDH15, CFAP54, CLIP2, CNIH3, CNN3, CNP, CPED1, CPXM1, CSRP2, CTSA, CUBN, CUL7, CYB561A3, CYFIP2, CYS1, DACT3, DCHS1, DDB1, DLG1, DLST, DRAM1, DRP2, EEIG2, EGR2, EIF2A, EPGN, EPHA2, ETV1, EXPH5, EXTL1, F2RL1, FAM168A, FBXW11, FHOD3, FRMD5, FZD7, GALNT12, GALNT16, GAP43, GBP2, GDNF, GEM, GNA12, GREM1, GSDME, GXYLT2, GYG2, H3-3A, HCFC1R1, HIC1, HMGA1, IFT20, IL11, IL1RN, INHBA, ISG20, JUNB, JUP, KPNA5, KYNU, LACC1, LAMA4, LDHD, LIN7A, LIPG, LITAF, LPCAT2, LRIG1, LXN, LZTFL1, MAP3K7CL, MARCHF3, MBOAT2, MBTPS1, MCEE, MEST, MICU1, NAALADL2, NBL1, NCKAP5, NEK10, NEK7, NET1, NGF, NOX4, NR1D2, NRG1, NT5E, NTF3, NTN4, NUAK1, OPTN, OSBPL8, P2RY6, PBXIP1, PDE10A, PDE11A, PER3, PHF1, PIM3, PKNOX2, PLAU, PLK2, PLSCR4, PML, PNKD, PRICKLE1, PTGIS, PTHLH, PTK7, PTPRB, PTPRE, PURA, QPRT, RBM24, RELB, RFX8, RIN2, RPS6KA3, RRAD, RWDD2A, SALL2, SALL4, SAMD3, SCG5, SEC22B, SGIP1, SIPA1L3, SIX4, SLC12A8, SLC14A1, SLC16A4, SLC35H1, SLC4A4, SLC5A12, SLC9A7, SLIT2, SPOCK1, SPRY2, STARD10, STX5, SUDS3, SYNGR1, SYNJ2, TAB3, TENT5C, TFEB, TM4SF1, TMED4, TMEM200A, TMEM200C, TMEM217, TNFSF9, TPCN1, TRAF3IP2, TRPC4, UACA, VAT1L, VCAM1, VCAN, VIRMA, XRCC4, ZBTB18, ZNF175, ZSCAN31
Column: 13059_2022_2662_MOESM2_ESM.xlsx-Table_S1-Unnamed_16

Genes (13): ALG14, AP2S1, ARF3, B4GALT2, DCLK2, ELK1, IL32, LMCD1, MRGBP, NTMT1, PAWR, RTL8C, SUSD3
Column: 13059_2022_2662_MOESM2_ESM.xlsx-Table_S1-Unnamed_17

Genes (58): ADAMTS2, ADCK2, ADD3, ADM, ALOX15B, ANKRD28, ATXN7L1, CALCOCO2, CMSS1, COL4A1, COMP, CUL4B, CYP2R1, DEPP1, DPEP1, ECHDC3, ETV6, FAM110B, FMOD, FRAS1, GALM, IFNGR1, MB21D2, MCCC1, MFGE8, MME, MRE11, NFIL3, NIPAL2, NNT, PDE3A, PDE4D, PHC2, PLCXD1, PNRC1, PRUNE2, PSEN1, PTK2B, RAB20, RBBP7, RBL1, RETSAT, RNF144A, RWDD2B, SAT1, SCAP, SESN2, SLC7A11, SLPI, SPRY3, SSBP2, SYBU, TBX15, TMEM109, TNNT3, USP53, WBP1L, ZDHHC3
Column: 13059_2022_2662_MOESM2_ESM.xlsx-Table_S1-Unnamed_18

Genes (43): AGPS, ANKRD44, ATF3, C2CD5, CCDC85A, CDKL1, CLPB, CTBP2, CXXC5, DCBLD1, DEPDC7, DGKI, DNAJC14, DOCK9, DVL1, FAT3, FBXL22, FOXK1, HCFC2, HOXC8, LDLRAD4, LTN1, MAP3K2, MECOM, MEIS2, PFKFB3, PGM2L1, PITX1, PITX2, PLEKHN1, PSD4, PUS7L, RGMB, RIGI, RSBN1L, SCAF11, SHANK2, SLC4A2, SPOP, STAM, SYNJ1, THADA, TNFAIP3
Column: 13059_2022_2662_MOESM2_ESM.xlsx-Table_S1-Unnamed_19

Genes (82): ABCD1, ACER3, ADAMTSL5, AGFG2, AKT1, ANGPTL5, ARF6, ARL4D, CARMIL1, CCAR1, CCDC51, CCNF, CEP89, CKS2, CNTROB, COPS8, CUL1, DISP2, DNAAF5, DUSP5, DYNC1LI1, EIF5, EMP1, EVA1C, FAM120AOS, FEM1B, FGD4, FHDC1, FSTL3, GCNT1, GLCCI1, GRAP2, GRB10, GRK6, GUCY2D, HASPIN, HMGB3, HS6ST1, IL17RA, KNSTRN, KPNA2, LBH, LRFN4, MAOB, MAPK7, MFSD6, MLLT3, MTSS2, MYOZ2, NAPEPLD, NECTIN2, NFXL1, NSMF, NUMBL, PITPNC1, PMAIP1, POP7, PRXL2C, PSMD8, PSRC1, RAMP1, RANBP17, REM1, RNF34, RNF4, RTL9, SCNM1, SH2B3, SHLD1, SRSF12, STK25, TEX2, THY1, TMEM87A, TNFRSF19, TNIP2, TRIM65, TSC22D4, UIMC1, ZDHHC5, ZNF219, ZNF486
Column: 13059_2022_2662_MOESM2_ESM.xlsx-Table_S1-Unnamed_20

Genes (28): AOC1, APBA2, CLK4, ENTREP2, FHIT, GIMAP1, GIMAP1-GIMAP5, GIMAP2, GIMAP4, GIMAP5, GIMAP6, GRIP1, KANK4, KCNH2, L1TD1, MTUS2, NPTX2, NSMCE3, OR4E1, OR4E2, OTUD7A, PARM1, RET, SP5, TMEM176A, TMEM176B, ZIC3, ZNF354A
Column: 13059_2022_2662_MOESM2_ESM.xlsx-Table_S5-Table_S5_Protein-coding_genes_uniquely_found_in_each_LAD_class

Genes (47): ADAMTS2, AVPR1A, BMS1, CSN1S1, CSN2, DDX20, DPRX, FGF13, GOLGA6L7, GPR101, GRM6, HNRNPAB, HTN1, HTN3, KLHL13, MAGEC2, MYADM, NBEA, NLRP12, PHYKPL, PPM1H, PRKCG, SLITRK4, SPANXN2, SPANXN3, SPANXN4, STATH, SULT1B1, SULT1E1, TMEM130, TRRAP, UGT2A1, UGT2A2, UGT2B4, UGT8, ZFP2, ZNF331, ZNF33B, ZNF354B, ZNF354C, ZNF454, ZNF525, ZNF761, ZNF765, ZNF813, ZNF845, ZNF879
Column: 13059_2022_2662_MOESM2_ESM.xlsx-Table_S5-Unnamed_1

Genes (170): ADAM29, ADCYAP1R1, BMP7, C14orf180, C5orf46, CAPN13, CD1B, CD1C, CD1E, CD33, CD53, CD5L, CNR1, CTU1, CUX2, DLGAP3, ELAPOR2, ENGASE, FAM89A, FCN1, FCRL1, FCRL2, FCRL3, FCRL4, FSTL4, FTMT, FUT9, GALNT14, GDAP1, GJA4, GJB3, GJB4, GJB5, GLRA3, GLT6D1, GP2, GPR139, GRM3, HAVCR1, HPSE2, IGLON5, ITPRID1, JPH1, KCNA3, KIF26A, KLK10, KLK11, KLK12, KLK13, KLK14, KLK5, KLK6, KLK7, KLK8, KLK9, LAMP5, LCN9, LMX1A, LOXHD1, MAGEB18, MAGEB5, MAGEB6, MAGEB6B, MARCOL, MNDA, MUC16, NCAM1, NEUROD6, NKX2-1, NKX2-8, NTM, OLFM1, OR10C1, OR10D3, OR10K1, OR10K2, OR10R2, OR10T2, OR10X1, OR10Z1, OR11A1, OR12D2, OR12D3, OR14J1, OR1M1, OR2H1, OR5V1, OR6K2, OR6K3, OR6K6, OR6N1, OR6N2, OR6P1, OR6Y1, OR7G1, OR7G2, OR7G3, OR8A1, OR8B12, OR8B2, OR8B3, OR8B4, OR8B8, OR8D1, OR8D2, OR8G1, OR8G5, OTX2, PABPC4L, PAEP, PAK5, PAX9, PCDH10, PCDH20, PDE4D, PDE9A, PDILT, POU6F2, PPP1R17, PPP1R2B, PRR20G, PRR23E, RARB, RBFOX3, RSPH1, SCGB3A2, SHANK2, SIGLEC7, SIGLEC9, SIGLECL1, SLC37A1, SLC6A1, SLC6A11, SLC8A3, SLCO1B1, SLCO1B3, SMIM12, SMOC1, SNTG1, SOHLH1, SOX1, SPACA1, SPACA7, SPHKAP, SPINK13, SPINK14, SPINK5, SPINK6, SPINK7, SPINK9, SPTA1, TCL1A, TCL1B, TFF1, TFF2, TFF3, TIMD4, TMEM179, TMPRSS3, TRIM67, TUNAR, UBASH3A, UMOD, VSIG10L, VSTM2B, ZNF679, ZNF722, ZNF727, ZNF735, ZNF736
Column: 13059_2022_2662_MOESM2_ESM.xlsx-Table_S5-Unnamed_2

Genes (192): ACP4, ADCYAP1, AGT, ANKK1, AQP1, ASPDH, ASXL3, ATG4C, ATRNL1, ATXN2, BRMS1L, C19orf81, C1orf198, C8orf34, CALB1, CAMSAP1, CAPN9, CDH10, CETN3, CFAP47, CHCHD6, CLEC11A, COG2, COL5A1, CPA6, CPXCR1, CRISPLD1, CTTN, DBX2, DCAF12L1, DCAF12L2, DLG2, DMD, DRAM2, DRD2, DTNA, E2F3, EHD3, EMC10, EXOC5, FAM47A, FOXD3, FRMD3, GALNT2, GARIN5A, GLRX5, GNPAT, GPR32, HAVCR2, HNF4G, HSPA13, IPO8, IZUMO2, JOSD2, KBTBD3, KCNC3, KCNH5, KIRREL1, KLK1, KLK15, KLK2, KLK3, KLK4, LCN1, LIPI, LRIF1, LRRC4B, LRRC52, MAGEB16, MANEA, MBIP, MBOAT1, MINDY4, MRPS2, MSANTD4, MYBPC2, MYH14, NAPSA, NDUFA10, NOL4, NR1H2, OR10A7, OR10G4, OR10G6, OR10G7, OR10G8, OR10G9, OR10S1, OR11G2, OR11H4, OR11H6, OR2AP1, OR2B3, OR2J1, OR2J2, OR2J3, OR2W1, OR4D5, OR4K1, OR4K13, OR4K14, OR4K15, OR4K17, OR4K2, OR4K5, OR4L1, OR4N5, OR6B2, OR6C1, OR6C2, OR6C3, OR6C4, OR6C6, OR6C65, OR6C68, OR6C70, OR6C74, OR6C75, OR6C76, OR6M1, OR6T1, OR6X1, OR7D2, OR7D4, OR7E24, OR8D4, OR9K2, OTUD1, PCMTD1, PI15, PIERCE1, PLCL1, PLXNA1, POLD1, PPFIA1, PPP1R26, PRR32, PSMB1, RBM11, RXRG, SAMSN1, SGCZ, SH2B3, SHANK1, SLC10A1, SLCO1C1, SPIB, SYT3, TMEM126A, TMEM126B, TMEM225, TTC12, TTC13, TTC5, UMODL1, UQCRFS1, WDR4, ZC3H12B, ZFP14, ZFP82, ZNF136, ZNF177, ZNF20, ZNF202, ZNF260, ZNF266, ZNF317, ZNF345, ZNF382, ZNF420, ZNF433, ZNF44, ZNF442, ZNF461, ZNF529, ZNF558, ZNF559, ZNF559-ZNF177, ZNF563, ZNF566, ZNF567, ZNF568, ZNF625, ZNF699, ZNF700, ZNF763, ZNF790, ZNF799, ZNF829, ZNF844, ZNF850, ZNF878
Column: 13059_2022_2662_MOESM2_ESM.xlsx-Table_S5-Unnamed_3

Genes (630): ABCA13, ACP1, ADAMTS17, ADARB2, ADGRB3, ADGRD1, ADGRL3, ADI1, AGBL1, AGBL4, AJAP1, AKAIN1, AKR1D1, ALDH4A1, ALDOB, ALKAL1, ALKAL2, ALLC, ANKRD30A, ANKRD7, ANO5, AOAH, APELA, APOB, AQP4, ARAP2, ARHGEF10, ARL14EP, ARPP21, ARRDC4, ASCL1, ASIC2, ASTN1, ATOH1, ATP10B, ATP13A4, ATP13A5, B3GALT1, B3GAT1, BAAT, BARHL2, BCHE, BCL11B, BEND5, BHLHE22, BRINP1, BRINP3, BTBD17, C10orf143, C12orf42, C16orf78, C3orf85, C4orf50, C6orf118, C6orf52, CA10, CA8, CACNA1E, CACNG3, CADM1, CADM2, CALN1, CBLN1, CBLN2, CBLN4, CCDC60, CCL1, CCL11, CCL13, CCL2, CCL7, CCL8, CCR6, CCSER2, CD244, CD300A, CD300C, CD300E, CD300LB, CD300LD, CD48, CD84, CDC14C, CDH4, CDH7, CDH8, CDHR1, CELF4, CEP43, CERS3, CHRM2, CHST9, CLDN17, CLDN8, CLEC3A, CLEC5A, CLN8, CLSTN2, CLVS2, CMKLR1, CNBD1, CNMD, CNPY1, CNTN4, CNTN6, CNTNAP4, CNTNAP5, COL22A1, COLEC11, CRBN, CRISP1, CRISP2, CRISP3, CRLF2, CRYZ, CSF2RA, CSMD1, CTNNA2, CTNNA3, CXCR4, CXXC4, CYLC2, CYP7B1, CYRIA, DAAM2, DACH1, DACT2, DAOA, DCC, DCDC2C, DDX18, DEFB110, DEFB112, DEFB113, DEFB114, DIO3, DIRAS2, DLGAP2, DMAC1, DNAAF11, DNAH11, DNAH8, DNAI2, DPP10, DPPA2, DPPA4, DSCAM, DTHD1, EBF3, EDN3, EFNA5, EIPR1, ELAVL2, ELAVL4, ELMO1, EN2, EPHA7, ERICH3, ESRRG, F13A1, FAM135B, FAM174B, FAM78B, FGFR2, FKBP1C, FPGT, FPGT-TNNI3K, FSCB, FSHB, FSHR, FSTL5, FXYD2, FXYD6, FXYD6-FXYD2, FZD10, GABRA1, GABRA5, GABRA6, GABRB2, GABRB3, GABRG2, GABRG3, GABRP, GAD2, GADD45G, GALC, GALNT13, GALNT17, GALNTL6, GARIN6, GCNT2, GCSAML, GHITM, GLB1L2, GLP1R, GLRX3, GLT1D1, GPR141, GPR142, GPR158, GPR15LG, GPR26, GPR31, GPR37, GPR65, GPRC5C, GRID2, GRIK1, GRIK2, GRIK3, GRIN2B, GRIN3A, GRM7, GTF2A1L, GUCA1C, HHAT, HS3ST1, HS3ST4, HS3ST5, HS6ST3, HSPB8, HTR1A, HTR1E, HTR5A, IGSF11, IGSF21, IGSF5, IGSF9B, IKZF1, IL5RA, IMMP2L, INSC, INSIG1, IRX1, IRX2, ISX, ITIH5, ITLN1, IZUMO3, JAKMIP1, KBTBD11, KCNA4, KCNB2, KCNH1, KCNH7, KCNH8, KCNIP1, KCNJ3, KCNK1, KCNK10, KCNK16, KCNK17, KCNK5, KCNK9, KCNMB1, KCNN2, KCNQ3, KCTD8, KHDRBS3, KIAA0040, KIF19, KIF2B, KIF4B, KIF6, KLHDC7A, KRTAP11-1, KRTAP13-1, KRTAP13-2, KRTAP13-3, KRTAP13-4, KRTAP15-1, KRTAP19-1, KRTAP19-2, KRTAP19-3, KRTAP19-4, KRTAP19-5, KRTAP19-6, KRTAP19-7, KRTAP19-8, KRTAP20-1, KRTAP20-2, KRTAP20-3, KRTAP20-4, KRTAP21-1, KRTAP21-2, KRTAP21-3, KRTAP22-1, KRTAP22-2, KRTAP23-1, KRTAP24-1, KRTAP25-1, KRTAP26-1, KRTAP27-1, KRTAP6-1, KRTAP6-2, KRTAP6-3, KRTAP7-1, KRTAP8-1, KYNU, LARGE1, LHX8, LINGO2, LRATD1, LRATD2, LRFN2, LRIT1, LRIT2, LRP1B, LRRC3B, LRRC4C, LRRC53, LRRC7, LRRIQ3, LRRN1, LRRTM1, LRRTM3, LRRTM4, LY86, LY9, MAF, MAGEL2, MALRD1, MARCHF1, MC3R, MDGA2, MED10, MEI4, MGAM, MGAM2, MGMT, MKRN3, MOCS1, MORC1, MPPED2, MRPL50, MS4A1, MS4A12, MS4A13, MS4A14, MS4A2, MS4A3, MS4A4A, MS4A4E, MS4A5, MS4A6A, MS4A6E, MS4A7, MSX2, MT1HL1, MUC19, MYCN, MYO3A, MYOM2, MYT1L, NALF1, NDN, NEBL, NELL1, NETO1, NKAIN2, NLGN4X, NLRP11, NLRP13, NLRP3, NLRP4, NLRP8, NMNAT3, NMUR2, NPAP1, NPBWR1, NPY, NRG3, NRSN1, NRXN1, NRXN3, NSG2, NTF3, NTRK2, NUDT7, NWD2, NXPE2, NXPH1, OLFM3, OLFM4, OOSP1, OOSP2, OOSP4A, OOSP4B, OPRK1, OR11L1, OR13G1, OR14A16, OR14A2, OR14K1, OR1C1, OR2B11, OR2C3, OR2G2, OR2G3, OR51C1, OR51D1, OR51E1, OR51E2, OR51F1, OR51F2, OR51S1, OR52I1, OR52I2, OR52K1, OR52K2, OR52M1, OR52R1, OR5AP2, OR5AR1, OR5H2, OR5H6, OR5K1, OR5K3, OR5K4, OR5M1, OR5M10, OR5M11, OR5M3, OR5M8, OR5M9, OR5T1, OR5T2, OR5T3, OR6F1, OR8H1, OR8J1, OR8K1, OR8K3, OR8U1, OR8U3, OR9A4, OR9G1, OR9G4, PABIR1, PACRG, PAK1IP1, PAX7, PAXIP1, PCDH8, PCP4, PDHA2, PEG3, PGAP4, PGK2, PIRT, PIWIL1, PKHD1, PKP2, PLAAT1, PLPPR1, PLXDC2, POM121L12, POT1, POU3F3, PPFIA2, PPP3R2, PRMT8, PROX1, PRSS37, PRSS51, PRSS55, PRSS58, PTH2R, PTPRD, PTPRN2, PTPRT, PXDN, RAMACL, RAN, RASGEF1B, RBM33, RBP1, RBP2, REG1A, REG1B, REG3A, REG3G, RETNLB, RFPL4AL1, RGMA, RGR, RGS7, RHAG, RIMBP2, RIT2, RNASEH1, RNASET2, RNF20, RORB, RPH3A, RPL10L, RPL38, RPRM, RPS7, RYR2, SALL3, SAMD5, SAYSD1, SDK1, SEMA4D, SEMA6A, SEMA6D, SERPINI2, SFMBT2, SGCD, SH3YL1, SHH, SHISA6, SHISA9, SHOX, SIPA1L2, SLAMF1, SLAMF6, SLAMF7, SLC10A2, SLC13A1, SLC15A4, SLC17A6, SLC24A3, SLC35B3, SLC35F1, SLC44A5, SLC6A5, SLCO4C1, SLITRK5, SMIM17, SMIM31, SMOC2, SNRPN, SNTG2, SNURF, SORCS1, SORCS3, SOX11, SOX14, SOX2, SP4, SP8, SPAM1, SPATA17, SPATA19, SPMIP7, SRRM4, SSU72L6, ST6GAL2, ST8SIA2, STON1-GTF2A1L, STPG2, STS, STX2, SV2C, SYT4, TAC1, TACR3, TAF4, TAFA1, TAFA5, TAS1R2, TAS2R16, TAS2R38, TCERG1L, TDRD15, TEX47, TFAP2A, TFAP2B, TFAP2D, TLE4, TLR4, TMEM114, TMEM132B, TMEM132C, TMEM132D, TMEM132E, TMEM178B, TMEM18, TMEM229A, TMEM238L, TMPRSS13, TMPRSS15, TNNI3K, TNR, TOX3, TPO, TRAM1L1, TRAPPC12, TRAPPC9, TRAT1, TRDN, TRHDE, TRIM42, TRIM58, TRIM68, TRNT1, TRPM6, TSNARE1, TTLL2, TTYH2, TYW3, UBE2QL1, UNC13C, UNC5D, UNC93A, USH2A, VAT1L, VCX2, VCX3A, VSTM2A, VWC2, WDR49, WDR72, WSCD1, WSCD2, WWOX, XKR4, XKR9, ZBBX, ZIM2, ZNF189, ZNF536, ZNF71, ZNF804B, ZNF831, ZNF835, ZP4, ZPBP
Column: 13059_2022_2662_MOESM2_ESM.xlsx-Table_S5-Unnamed_4

Genes (169): ABHD13, ACAD8, ACADM, ACTL8, AKAP3, ASB17, ASMTL, ATP8A2, BMP2, BRD1, C5orf58, CCND2, CCNG1, CDH26, COBL, CYP2C8, CYP2C9, DDC, DLX5, DLX6, DYRK4, EP400, FAM110C, FAM217B, FERRY3, FGF23, FGF6, FIGNL1, GABRG1, GALNT8, GNPDA2, GRB10, GUF1, ICA1, JAM3, KCNA1, KCNA5, KCNA6, LIG4, LMBR1, MAP3K7, MC4R, MINAR2, MMP17, MNX1, MON1B, MSH4, NCAPD3, NDUFA9, NLRP9, NOBOX, NOM1, NPVF, NSUN2, NXPE4, NXPH2, OBI1, OR10AG1, OR14C36, OR2AJ1, OR2AK2, OR2L13, OR2L2, OR2L3, OR2L5, OR2L8, OR2M2, OR2M3, OR2M4, OR2M5, OR2M7, OR2T1, OR2T12, OR2T33, OR2T4, OR2T6, OR2T8, OR2W3, OR51A2, OR51A4, OR51A7, OR51G1, OR51G2, OR51L1, OR51T1, OR52E2, OR52J3, OR5AC2, OR5AS1, OR5F1, OR5H1, OR5H14, OR5H15, OR5I1, OR5J2, OR5W2, OR8H2, OR8H3, OR8I2, OR8J3, OR8K5, OTOL1, PARP11, PIMREG, PITPNM3, PNPLA4, POGK, POU4F1, PPDPFL, PPP1R3D, PPP2R2C, PUS1, QKI, RABGGTB, RAD51AP1, RFPL4A, RNF122, RNF180, RNF32, RTL1, SCP2D1, SDHAF3, SFSWAP, SHISA2, SLC25A6, SLITRK2, SRD5A1, SYCE1L, SYCP2, SYK, TENT4A, THSD7A, THSD7B, THYN1, TIGAR, TMEM252, TNFSF13B, TRIM60, UBE3C, ULK1, VCX, VPS26B, WFS1, YIPF7, ZFP28, ZNF208, ZNF253, ZNF257, ZNF471, ZNF486, ZNF492, ZNF496, ZNF626, ZNF66, ZNF667, ZNF676, ZNF682, ZNF723, ZNF724, ZNF728, ZNF729, ZNF730, ZNF737, ZNF85, ZNF90, ZNF91, ZNF93, ZNF98, ZNF99
Column: 13059_2022_2662_MOESM2_ESM.xlsx-Table_S5-Unnamed_5

Genes (29): ANOS1, B3GALNT1, CPLX2, DUXA, FOXI2, HRH2, IL17F, LSAMP, MPC1, NPS, NRN1, PACRGL, PPM1L, PRKACG, PRR18, SCN2B, SCN4B, SFT2D1, SMIM35, TBC1D22A, TBXT, TMPRSS4, TNN, USP29, VCX3B, VIPR2, ZIM3, ZNF248, ZNF648
Column: 13059_2022_2662_MOESM2_ESM.xlsx-Table_S5-Unnamed_6

Genes (184): ACTN2, ACTR3B, ADCY2, AGK, ALG12, ARHGEF5, ARMC1, ASTN2, BACE2, BUD13, C21orf91, C5orf47, C8orf89, CAVIN4, CDCA7L, CDK5R1, CENPQ, CEP85L, CFAP90, CHODL, CLDND1, COPB2, COQ3, COX11, CPXM2, CRELD2, CRMP1, CYP2C18, CYP2C19, DENND11, DEPDC1, DGKI, DIO2, DMRTA2, DNAJC19, DRD1, DTD1, EDARADD, EDDM13, EFR3A, EOGT, EPDR1, ESYT2, EVC, FAF1, FAM9A, FBXL4, FBXO25, FERMT1, FXN, FXR1, GABRR3, GALP, GEMIN5, GFRA2, GLUL, GLYATL3, GOLGA6L2, GPR15, GRIA1, GTPBP4, HEATR1, HHLA1, HNMT, IDI1, IDI2, IFFO2, IFNK, IPO11, IQGAP2, ISL1, ITLN2, JAML, KCNMB2, KCTD1, KIAA0753, LGALS8, LRRC38, LZTS1, MAFB, MAP10, MKI67, MOB3B, MPZL3, MRPS22, MRPS30, MRPS33, MRPS9, MSANTD3-TMEFF1, MTFR1, MYO1D, NBAS, NFIA, NLRP1, NME8, NSUN3, NTPCR, OC90, OR5K2, PCNX2, PDCD10, PDPN, PEBP1, PGCKA1, PHACTR1, POU3F2, PRAMEF20, PRR23A, PRR23B, PRR23C, PSMD11, PTER, PTPRE, PUDP, PYDC2, RAB2A, RBFOX1, RELL1, RFC5, RGS16, RGS8, RGSL1, RIOX2, RNASEL, RPE65, RPS6KC1, RRP15, RWDD3, SBSPON, SEC16B, SEM1, SLC25A36, SLC28A3, SLC67A2, SLC9A2, SLC9A4, SPATA6, SPMIP4, SPOPL, SPSB4, SQOR, SSBP1, ST18, ST6GALNAC5, TAFA4, TAOK3, TAS2R3, TAS2R4, TAS2R5, TBC1D15, TDRP, TEDDM1, TLCD4-RWDD3, TMEFF1, TMEM182, TMEM192, TMEM233, TMEM98, TOM1L1, TPH2, TRIM24, TRIM32, TRIM51, TRIM75, TRPC7, VRK1, VSIG10, WDR11, WDR37, WEE2, WSB2, XPNPEP1, ZBED4, ZNF124, ZNF444, ZNF506, ZNF582, ZNF787, ZPLD1, ZPR1, ZSCAN5A, ZSCAN5B, ZSCAN5C, ZSWIM6
Column: 13059_2022_2662_MOESM2_ESM.xlsx-Table_S5-Unnamed_7

Genes (76): ACTRT2, AKAP17A, ARGLU1, ARHGEF16, ASMT, BNIP3, C1orf174, CBLIF, CCDC27, CD300LF, CDH19, CEP104, CSF3R, DFFB, DNAH5, DPYSL4, DSC1, DSC2, EFNB2, EPHA5, FAM181B, GPA33, GPC5, GPR20, GRXCR1, GYPC, HTR1B, IRX4, JAKMIP3, KCNV1, KLHL1, LHX5, LRRC47, MAEL, MEGF6, MS4A18, MS4A8, NPY1R, NPY5R, OOSP3, OR13C2, OR13C3, OR13C4, OR13C5, OR13C8, OR13C9, OR13F1, PCDH17, PINX1, PPP2R2D, PRDM16, PRR20A, PRR20B, PRR20C, PRR20D, PRR20E, RGS18, RGS21, SI, SLC12A7, SLC6A18, SLC6A19, SLITRK3, SMIM1, SOX7, SV2B, TCN1, TECRL, TEX51, TP73, TPRG1L, TTC34, WRAP73, XKR6, ZNF804A, ZWINT
Column: 13059_2022_2662_MOESM2_ESM.xlsx-Table_S5-Unnamed_8

Genes (240): AACS, ACADL, ACADSB, ACSM6, ADGRL2, AGO2, AIRIM, AKAP13, ANKLE2, APAF1, API5, ARC, ARHGAP15, ARL5B, ARL8B, ASB15, ASPHD2, ATP5F1C, ATP6V1H, ATXN7L3B, AUTS2, B3GALT2, BEGAIN, BHLHE40, C1orf122, C9orf40, CADPS2, CALCB, CARNMT1, CCDC179, CDC73, CDCA8, CEP63, CFAP73, CHD2, CHD5, CHRAC1, CLPTM1L, COX7C, COXFA4, CPHXL, CPNE3, DCDC1, DDX1, DDX51, DDX54, DENND3, DLGAP1, DLK1, DNALI1, DOCK2, DORIP1, DPY19L3, DRC10, DSG1, DSG2, DSG3, DSG4, DTWD2, DTX1, DUXB, DZIP3, EDEM1, EEF1E1, ENKUR, EPHA10, EPHA6, EPHB1, FADS6, FANCF, FANCM, FBRSL1, FBXO15, FBXO21, FBXW8, FDXR, FHL3, FICD, FKBP3, FOXI1, FRMD1, FSIP2, GABRB1, GALNT9, GAS2, GATA3, GCM2, GET1-SH3BGR, GGH, GLRA1, GLRX2, GNL2, GRIN2C, HID1, HMMR, HMX2, HMX3, HYAL4, IKBIP, IL20RB, INPP5B, IQUB, ITPR1, JRK, KANSL1L, KCNU1, KIF25, KLHL28, KY, LACTB2, LANCL1, LAPTM5, LGSN, LMOD2, LPCAT1, LRCOL1, LRFN5, LUZP2, MACROD2, MAK, MAN2B2, MANEAL, MAP2K4, MAT2B, MATN1, MEAF6, MIS18BP1, MMRN1, MRPL36, MTF1, MYL1, NAT9, NCAM2, NDUFA5, NDUFS6, NHERF1, NMRK1, NOC4L, NT5DC3, OAS2, OAS3, OPCML, OR51V1, OR52A1, OR52A5, OR5AK2, OSTF1, OTOP2, OTOP3, P2RX2, PDLIM1, PGAM5, PHF14, PLBD2, POLE, POU3F1, PPP2R3B, PRKCQ, PRPF39, PSAT1, PTK2, PTPRU, PXMP2, RAB37, RASAL1, RBM19, RCOR3, RERGL, RGS1, RGS13, RGS2, RITA1, RNF133, RNF148, RO60, RPE, RPS29, RSPO1, SART3, SATB1, SDS, SECISBP2, SETMAR, SF3A3, SH3BGR, SLC25A3, SLC38A12, SLC6A3, SLC8B1, SMC2, SNCA, SNIP1, SUGT1, SUMF1, SVIP, SYBU, SYCP2L, TAF3, TBC1D5, TENM2, TENM4, TERF2IP, TESC, TKTL2, TMA16, TMCO1, TMEM106B, TMEM14B, TMEM161B, TMEM220, TMPO, TOGARAM1, TOX, TPCN1, TSPAN14, TTI2, TTPA, TTR, UCHL5, USH1G, UTP11, VWDE, WASL, WDR25, YRDC, YTHDF3, ZBTB14, ZC3H12A, ZNF100, ZNF254, ZNF429, ZNF430, ZNF431, ZNF493, ZNF507, ZNF681, ZNF708, ZNF714, ZNF726, ZNF738
Column: 13059_2022_2662_MOESM2_ESM.xlsx-Table_S5-Unnamed_9

Genes (7): APBA2, CLK4, FHIT, KANK4, MTUS2, NPTX2, ZNF354A
Column: 13059_2022_2662_MOESM2_ESM.xlsx-Table_S5-Unnamed_11

Genes (16): ADAMTS2, BMS1, DDX20, HNRNPAB, MYADM, NBEA, PPM1H, ZFP2, ZNF331, ZNF33B, ZNF354B, ZNF354C, ZNF761, ZNF765, ZNF813, ZNF845
Column: 13059_2022_2662_MOESM2_ESM.xlsx-Table_S5-Unnamed_12

Genes (14): C5orf46, CNR1, CTU1, ENGASE, GDAP1, NTM, OLFM1, PABPC4L, PDE4D, RARB, SHANK2, SMIM12, SMOC1, VSIG10L
Column: 13059_2022_2662_MOESM2_ESM.xlsx-Table_S5-Unnamed_13

Genes (44): AQP1, C1orf198, C8orf34, CAMSAP1, CETN3, CHCHD6, COG2, COL5A1, CTTN, DLG2, DMD, DRAM2, DTNA, E2F3, EHD3, EMC10, FRMD3, GALNT2, HSPA13, IPO8, JOSD2, KBTBD3, KIRREL1, MANEA, NDUFA10, NR1H2, OTUD1, PCMTD1, PI15, PLCL1, POLD1, SH2B3, TTC13, WDR4, ZFP14, ZFP82, ZNF202, ZNF266, ZNF317, ZNF382, ZNF566, ZNF699, ZNF844, ZNF850
Column: 13059_2022_2662_MOESM2_ESM.xlsx-Table_S5-Unnamed_14

Genes (72): ADI1, AJAP1, ALDH4A1, ARRDC4, BEND5, BRINP1, CCL11, CCL2, CCL8, CD300C, CDH4, CLSTN2, CMKLR1, COL22A1, CRBN, DAAM2, DDX18, EBF3, EIPR1, GABRA5, GALC, GALNT17, GLRX3, HSPB8, IGSF9B, INSC, INSIG1, IRX1, IRX2, ITIH5, KCNH1, KCNK1, KIAA0040, KYNU, LARGE1, LRATD1, MAF, MAGEL2, MED10, MGAM, MOCS1, MRPL50, NEBL, NRXN3, NTF3, PABIR1, PAK1IP1, POT1, PROX1, PTPRD, PXDN, RAN, RBM33, RGMA, RNASEH1, RNF20, SGCD, STS, STX2, TAFA5, TLE4, TLR4, TMEM132B, TRHDE, TRIM58, TRNT1, TSNARE1, TTYH2, TYW3, VAT1L, WWOX, ZNF189
Column: 13059_2022_2662_MOESM2_ESM.xlsx-Table_S5-Unnamed_15

Genes (36): ACAD8, BMP2, CCNG1, DLX5, DYRK4, FAM217B, FERRY3, GRB10, GUF1, LIG4, MMP17, NCAPD3, NOM1, NSUN2, OBI1, PIMREG, PITPNM3, PNPLA4, POGK, PPP1R3D, PPP2R2C, PUS1, RABGGTB, RAD51AP1, RNF122, SRD5A1, TENT4A, TIGAR, UBE3C, ULK1, VPS26B, WFS1, ZNF486, ZNF682, ZNF737, ZNF93
Column: 13059_2022_2662_MOESM2_ESM.xlsx-Table_S5-Unnamed_16

Genes (6): B3GALNT1, LSAMP, NRN1, PPM1L, TBC1D22A, ZNF248
Column: 13059_2022_2662_MOESM2_ESM.xlsx-Table_S5-Unnamed_17

Genes (81): ACTR3B, ASTN2, BACE2, CAVIN4, CDCA7L, CDK5R1, CEP85L, COPB2, CRELD2, DEPDC1, DGKI, DIO2, DTD1, EFR3A, EOGT, EPDR1, ESYT2, FAF1, FBXL4, FBXO25, FERMT1, FXN, FXR1, GEMIN5, GLUL, GTPBP4, HEATR1, HNMT, IDI1, IPO11, IQGAP2, KCTD1, LGALS8, LZTS1, MAFB, MAP10, MKI67, MOB3B, MPZL3, MRPS22, MRPS30, MYO1D, NFIA, NLRP1, NSUN3, NTPCR, PDCD10, PDPN, PSMD11, PTER, PTPRE, RFC5, RGS16, RIOX2, RNASEL, RPS6KC1, RRP15, SLC25A36, SLC67A2, SPATA6, SPMIP4, SQOR, SSBP1, ST6GALNAC5, TBC1D15, TMEM182, TMEM233, TOM1L1, TRIM24, TRIM32, VSIG10, WDR11, WDR37, WSB2, ZBED4, ZNF124, ZNF787, ZPLD1, ZPR1, ZSCAN5A, ZSWIM6
Column: 13059_2022_2662_MOESM2_ESM.xlsx-Table_S5-Unnamed_18

Genes (12): AKAP17A, BNIP3, C1orf174, DFFB, DPYSL4, EFNB2, GYPC, LRRC47, MEGF6, PPP2R2D, TPRG1L, ZWINT
Column: 13059_2022_2662_MOESM2_ESM.xlsx-Table_S5-Unnamed_19

Genes (105): AACS, ACADSB, ADGRL2, AIRIM, AKAP13, ANKLE2, APAF1, API5, ARC, ARL5B, ASPHD2, ATP6V1H, ATXN7L3B, B3GALT2, BEGAIN, BHLHE40, CADPS2, CDCA8, CEP63, CHD2, CHD5, CLPTM1L, COXFA4, CPNE3, DDX1, DDX51, DDX54, DENND3, DLGAP1, DNALI1, DOCK2, DORIP1, DPY19L3, DSG2, DTWD2, DZIP3, EDEM1, EPHB1, FANCM, FBXO21, FDXR, FHL3, FICD, GLRX2, GNL2, HMMR, IKBIP, IL20RB, INPP5B, ITPR1, KANSL1L, KLHL28, LANCL1, LPCAT1, MANEAL, MAP2K4, MIS18BP1, MRPL36, MTF1, NAT9, NDUFS6, NHERF1, NMRK1, NOC4L, NT5DC3, OAS3, OSTF1, PDLIM1, PGAM5, PHF14, PLBD2, PRPF39, PSAT1, PTK2, PTPRU, RCOR3, RGS2, RITA1, RSPO1, SART3, SATB1, SETMAR, SF3A3, SLC38A12, SLC8B1, SMC2, SNIP1, SUMF1, SVIP, SYBU, TAF3, TBC1D5, TENM2, TENM4, TMEM14B, TMPO, TOGARAM1, TPCN1, TSPAN14, UTP11, WDR25, YRDC, YTHDF3, ZC3H12A, ZNF430
Column: 13059_2022_2662_MOESM2_ESM.xlsx-Table_S5-Unnamed_20

Paper: PMC8996409 (part 3 of 3)
